Paper: PMC2876148
Gene lists read by software from the paper's tables and supplementary files (Rummagene). Names were converted to human gene symbols, whatever the organism studied; row order is not kept.

Column: 1471-2350-11-62-S1.XLS-Table_S1-Table_S1_Allele_frequencies_by_race_ethnicity_-_NHANES_III_1991-1994
Caption: We tested 22 polymorphisms in **1**  Additional file 1Table S1. Allele frequencies by race/ethnicity - NHANES III (1991-1994). The allele frequencies by race/ethnicity are shown. Table S2. P-Values from the Univariate analysis for covariates - NHANES III (1991-1994). The p-values from the univariate analysis of covariates are shown. Table S3a-d. Univariate analysis for HDL-C, LDL-C, TC, and TG, and candidate genetic variants by race/ethnicity - NHANES III (1991-1994). The univariate analysis for lipids and candidate genetic variants by race/ethnicity is shown. Table S4a-d. Association between HDL-C, LDL-C, TC, and TG, and selected genetic variants adjusting for covariates by race/ethnicity - NHANES III (1991-1994). The association, by race/ethnicity, between lipdis and selected genetic variants adjusting for covariates are shown. Table S5a-d. Crude haplotype analysis for HDL-C, LDL-C, TC, and TG, by race/ethnicity - NHANES III (1991-1994). The crude haplotype analysis for lipids by race/ethnicity is shown. Table S6a-d. Adjusted haplotype analysis for HDL-C, LDL-C, TC, and TG, by race/ethnicity - NHANES III (1991-1994). The adjusted haplotype analysis for lipids by race/ethnicity is shown. Table S7. Power calculation by race/ethnicity - NHANES III (1991-1994). Power calculation by race/ethnicity is shown  Click here for file
Genes (13): ABCB1, ADH1C, ADRB2, ADRB3, APOE, ITGB3, MTHFR, MTRR, NOS3, PON1, PPARG, SERPINE1, TNF

Column: 1471-2350-11-62-S1.XLS-Table_S5a-Table_S5a_Crude_haplotype_analysis_for_HDL-C_by_race_ethnicity_-_NHANES_III_1991-1994; 1471-2350-11-62-S1.XLS-Table_S5b-Table_S5b_Crude_haplotype_analysis_for_LDL-C_by_race_ethnicity_-_NHANES_III_1991-1994; 1471-2350-11-62-S1.XLS-Table_S5c-Table_S5c_Crude_haplotype_analysis_for_TC_by_race_ethnicity_-_NHANES_III_1991-1994; 1471-2350-11-62-S1.XLS-Table_S5d-Table_S5d_Crude_haplotype_analysis_for_TG_by_race_ethnicity_-_NHANES_III_1991-1994; 1471-2350-11-62-S1.XLS-Table_S6a-Table_S6a_Adjusted_haplotype_analysis_for_HDL-C_by_race_ethnicity_-_NHANES_III_1991-1994; and 2 more
Genes (7): ADH1C, ADRB2, APOE, MTHFR, NOS3, PON1, TNF
